Paper: PMC12436222
Source: Rummagene, which extracts columns of genes from supplementary tables. Genes are given as human symbols even where the study used another organism, and not in the table's order.

Column: BJH-207-1029-s001.docx-4-ABL1
Genes (19): ASXL1, BCOR, BRAF, CALR, CBL, CEBPA, CSF3R, DNMT3A, ETV6, EZH2, FLT3, GATA2, HRAS, IDH1, IDH2, IKZF1, JAK2, KIT, KRAS

Column: BJH-207-1029-s001.docx-4-MPL
Genes (19): MYD88, NF1, NPM1, NRAS, PHF6, PRPF8, PTPN11, RB1, RUNX1, SETBP1, SF3B1, SH2B3, SRSF2, STAG2, TET2, TP53, U2AF1, WT1, ZRSR2
